Paper: PMC13738190
Source: Rummagene, which extracts columns of genes from supplementary tables. Genes are given as human symbols even where the study used another organism, and not in the table's order.

Column: peerj-14-21903-s001.xlsx-Supplementary_Table_S1-Supplementary_Table_S1_ER_stress_and_reticulophagyrelated_genes_with_a_relevance_score_of_not_less_than_5_total_number_of_genes_1772
Genes (1711): BRIP1, HM13, CKB, SERPINF1, DHCR7, JAG1, HSPA6, TP63, TRAF2, PARK7, ATP1A2, RYR2, TIMP1, EIF4EBP1, DRD2, FBN1, SOX9, PLA2G4A, ATP2A1, PRKCB, NOL3, PSIP1, HCN4, YTHDF1, CASC3, SAR1A, LAMP2, EMC6, PTS, ATAD3A, YTHDF2, IL10, SSR3, CCL5, RCN2, RPN1, SCAPER, MAP3K5, RPN2, PSEN1, F5, WRN, SRPRB, RINT1, ALG11, SPP1, DDRGK1, MAP1LC3A, PHB2, HSF1, TOR1AIP2, SLC19A3, RTN3, KRT14, EPO, FXR1, BAG5, MTTP, ERGIC3, CDK1, OXSR1, HMGA2, ABCD1, GADD45A, ATF6, TP53BP1, CHRNE, SEC62, STUB1, SYVN1, KPNA2, RELA, CYCS, CACNA2D1, YWHAG, TIA1, NTRK1, MLST8, TOR1A, BCL2L1, SIGMAR1, SEC24A, NCF2, INS, TMEM63C, USP7, CFTR, RNF185, ANK1, IL1RN, DYSF, ATP13A2, RBM4, ACTA2, PPM1A, TFAM, LCN2, ADCYAP1, STX5, NOTCH3, BRD4, SELP, UBE2D3, COG6, NFE2L1, CAV1, ACTC1, STIM1, KIF1C, PLS3, SMAD4, KDR, ERN1, REN, VDAC1, CLOCK, PCCA, PDHA1, ERP29, DAXX, FOXM1, CTSC, PRDX1, EIF2AK1, AGER, RET, TIMELESS, BNIP3, SOD2, CCNB1, TXN, TOMM70, SCN1A, AFG3L2, HSPB1, KDELR3, SOX2, ALPP, FOXA2, TRAF3, HNRNPM, RFT1, MYOC, RPS6, MCM5, IGF1R, UBIAD1, POMC, CAV3, HMGCR, LIMA1, CTSA, MCM2, POR, VPS45, ANG, ENG, SAFB, SMN1, SKP2, MAP3K1, TGFB3, PRDX6, NOTCH2, HDAC3, NR0B1, HACE1, GSTT1, ERN2, SEC24D, SRP68, MECP2, SAMHD1, EIF4E, TOP2A, NDUFV1, ALDH3A2, FOS, VCL, IDH1, SLC35B1, LRPPRC, CRHR2, RAB3GAP1, GAA, ERCC5, S100B, GET3, MDM2, RAB10, PTGS2, LPIN1, GRN, TRIB3, CCND1, HUWE1, CHEK2, SUMO2, E2F1, ALK, PSMB1, YAP1, MAPK13, ESR1, CREB3, TPR, MOSPD2, DIAPH1, TMEM43, JUNB, DSG2, CPS1, LBR, LCK, DUSP19, PSMA3, SEC61B, ELANE, SLC39A14, MMP14, UBAP2L, CDH5, RAB18, CCN2, EIF2AK2, TSC2, RETREG3, ECPAS, PECAM1, PSMD13, TGFA, GNB1, NBAS, STK4, TBL2, BFAR, RPSA, HSPA4, EPHA3, ESRRA, SERP2, KCNA2, FBXW7, TLR2, PRKACA, DERL3, CHAT, MPO, RPS6KA4, ATF2, CASP12, CASP1, ATM, DELE1, ATP7A, SLC38A2, SACM1L, FOXA1, MAP3K20, SLC35D1, MAPK12, CDH2, HSD17B10, G3BP2, ATXN2L, CREB3L4, CRH, KRT5, LPL, STK11, EIF4G1, TGM2, PLOD2, RNF186, RCAN1, PPARA, RPS2, INSR, EGFR, CYP2E1, PHGDH, SMPD1, RETN, GLRX, TAP1, MAPT, PPP1R10, MAVS, C9orf72, CREB3L2, F2, RARA, ADRM1, ESRRB, ANK2, SLC4A1, IKBKG, RBBP8, MAPKAP1, STAU1, SDHD, GATA3, NUP133, RORA, ASPH, HLA-A, PDIA3, SEC24C, SCN4B, COL1A2, CDC37, MR1, GH1, CSDE1, TRPM4, SLC25A1, CTSB, NPY, ARRB1, TNFRSF11A, CXCL1, MAPK10, BMP6, SLC25A13, SGPL1, PLAU, SCN1B, SEC31A, RPL26, RPLP0, ATL1, VAPA, SESN2, MAPK8IP1, FNDC5, CDK6, TRAF6, ATP6AP2, DNM2, XDH, DCTN4, CD274, MEF2C, RB1, MAPK9, CACNA1C, SLC33A1, TXNRD2, IL6, SDC4, KL, SEC23A, YTHDF3, NCOA1, PRKAA1, KPNB1, EGF, SPTAN1, CYP27A1, OMA1, SLC6A8, MMP3, FLNB, APAF1, XPA, HSP90B1, PPP2CA, SRXN1, CAT, CHST6, COL1A1, TAB2, SGF29, CRYAB, TNFRSF10B, DHX9, NR1H2, PLN, CYP17A1, FOLR1, PPP1R12A, HYOU1, CD44, GNRH1, STK39, HSPA9, BID, B2M, TLN1, CCNA2, TMEM33, TUBB4A, REEP5, ALDH2, MYBPC3, AHR, RELN, HSPA5, HSBP1, HSPA4L, LDLR, IFNG, TUBB6, FLNA, MICA, DPP4, ALOX5, DNAH8, ERCC6, LRRK2, CACNA1A, HSD17B4, NHLRC1, PDIA6, FMR1, IL33R, NPLOC4, PPT1, AUP1, RECQL, RHO, GP1BA, ALG3, TJP1, PTK2B, SIL1, RNF5, SFPQ, BSCL2, IL2RA, CYBB, KHSRP, NOX1, KLF4, LARP1, DDIT4, CSK, PAK1, HMOX1, SETD2, PPP1CA, FGF7, COPE, CASP7, KCNJ8, ARF1, PRKACG, AMFR, RPS6KA5, GET1, USP5, TUBA1C, PRKCD, QDPR, MTHFD1, ELAVL1, PSMC2, PSMD8, USP14, FOXP3, SLC4A11, PRDX3, NUDT1, SUMO1, YWHAE, CREB3L1, OXR1, LDHA, THBS1, FKBP10, TUBB, DNAJA1, WT1, RICTOR, REG3A, GPHN, RAN, CP, MUC5AC, HCRT, SERPINA6, DDB1, DROSHA, PDHX, FLT1, PARP1, MITF, EEF1A1, SRP54, SP7, KDELR1, SLC2A1, HRAS, PKD2, OPTN, VPS13A, MMGT1, RYR1, ADAMTS13, OSGIN1, CEBPD, ROCK2, SURF4, FGF2, PPP1CC, ZW10, RXRA, ESR2, FTL, NLRP3, PSMC3, ACAT1, DST, PSMA1, UBE2D2, F9, DDX3X, AGT, PIGL, CSNK2A1, PREB, SIRT2, TRPM7, CAPZA2, COG5, FN1, COPB1, ERCC8, NQO1, SRC, STT3B, DSP, ACAD9, IDH2, PYCR1, PRKN, CALM1, RPS6KB1, BRAT1, BRCA1, TLR7, RTN1, COL17A1, CTCF, NOS2, INSIG1, TRIM13, KIF5B, ATL2, FAM120A, ARRB2, ALDH7A1, STX18, NOD2, REST, DNAJC10, HSPA8, METTL14, SYK, MAPK11, APOD, SCN4A, ADRA2B, PSMD1, PTPA, PAH, ADIPOQ, ROCK1, YIPF5, PIK3CB, SLC26A4, STX17, HSPD1, AKR1B1, CALR, AR, COL4A5, SELENON, GPT, OPRM1, ARL6IP5, HDAC4, TP73, BMP2, TUSC3, PCSK9, NRF1, COPB2, FLNC, PML, ADA, PIN1, GTF2H1, HJV, HTR2C, ULK1, MIA2, CLCC1, UBB, FXN, RAD51, CLU, HMOX2, CUX1, AGO2, IGF2BP3, SLC22A5, ZFP36, GLO1, DMD, ALG9, NDRG1, TFG, ATP7B, ANXA2, FTH1, TMED2, FOXO1, SLC1A1, MAP2K6, IFNB1, ADCYAP1R1, STARD5, DNAJC3, FUNDC1, PIK3CG, NPC1, GABARAP, BAX, TLR9, FH, PIGA, RTN4, KNG1, CXCR4, MTOR, MPI, CALU, EIF2A, RER1, TIAL1, ERBB3, BECN1, MPV17, HBEGF, SERP1, AKT1, CCNE1, COG7, PC, CACNA1D, SCN5A, UBE2N, P2RY2, TUBA4A, NFE2L2, MUC1, TRIM28, RPL5, RAC1, HBA1, ATXN2, AQP8, TP53, ADCY5, PON1, AKR1A1, LMNB1, ELN, CAPRIN1, BCHE, MEN1, DDX1, PDYN, SPAST, MBOAT7, SERPINE1, AARS1, MBTPS1, PPP3CA, SGCG, PARG, S100A9, RPL3, UFL1, UFD1, PEX16, CTTN, CLSPN, CD36, HLA-DQB1, MAPK1, CAPN3, XRCC5, CHUK, TRPM2, RHOD, GFPT1, RPS3, CDC42, SERPINA1, TLR4, ASAH1, ATRX, DNMT1, RPS6KA1, SPAG5, YBX1, TMX3, MT-ATP6, HIPK2, SELENOK, ITGB1, DPAGT1, PELP1, STING1, TREM2, MYC, NME1, C19orf12, YWHAZ, BCS1L, IL2, BAK1, HSPB8, GLE1, MAP2K2, PHB1, GBF1, COG4, APP, HAMP, STAR, GADD45G, PACS2, BCKDHB, HSPA14, EPAS1, RPS6KA3, STYXL1, PANX1, EMC2, GLDC, ASS1, PDE4D, CDK4, GPR37, KCNQ2, FANCF, NDUFS4, MSH2, NGLY1, NUFIP2, RAF1, TAP2, ABCG2, TMEM161A, ATXN3, TRPV1, ABCB1, NCOR2, PON2, ERLEC1, PPARG, TNFSF10, LRP2, EIF3B, PTPN2, PNKD, GCN1, NPPB, SIRT3, BAG3, HTRA1, SLC9A1, TFRC, PRKACB, GBA1, NFAT5, TUBA1A, SCN10A, FURIN, TERT, GPI, CAPZA1, PRKAB1, ADPRS, VCAM1, VCP, SRP14, TNF, COX5A, MLH1, HADHB, ACTB, WFS1, PDIA4, EDEM1, CRHR1, RPTOR, IL1A, KAT5, STIP1, HTT, CRHBP, HGF, SLC17A5, SEC61G, TMX1, GSTM1, PDLIM4, BIRC5, ATF4, PRL, OLR1, PDCD6, DRD1, POLG, IER3IP1, SLC12A6, G6PD, PURA, MIA3, SPARC, TRAP1, GADD45B, BRSK2, SPATS2L, H4C16, CCAR2, SLC12A1, UBQLN1, GLA, EDEM3, SOD1, PTPN1, GPD1L, GLB1, MAP3K15, CAPZB, INF2, AKT2, SDF4, RHOA, TMBIM6, ALG2, HMGCL, TMED7, ASNS, OPA1, PGAM5, MFN2, SRPRA, EMC1, FANCC, MKI67, DYNC1H1, ITGB3, TXN2, CYP1A2, TMEM117, TTN, TGFB1, CYP1A1, TWIST1, OXT, NCF4, SND1, ADM, TRDN, SLC6A4, IGF1, MAP2K3, IGFBP1, ACHE, METTL3, LMAN1, PKM, SLC12A5, RPL10, TRPV4, TGFBR1, IL33, CEBPB, RBX1, AKAP9, NR3C2, SEL1L, ATRIP, MICB, XPC, ARG1, NUPR1, ARCN1, S100A8, C1QBP, EIF4A1, SMAD3, GAD1, CLN6, MOGS, ABCA1, GOSR2, MAP2K7, CDK5, CASP2, ABCC9, MSRB1, UBE2G2, LMAN2L, ENTPD5, GPER1, YWHAB, ERLIN2, DRD4, VWF, MYL2, IL1B, KIF1B, TH, CGAS, FOXO4, JUN, HSPA13, NPM1, CANT1, TTC5, CAMK2G, NLRP1, BCAP31, CACNB2, TECRL, NAGLU, CFLAR, COPA, PTGIS, ERP27, CD47, ERBB2, CASR, NR1I2, TLR3, ACOX1, QRICH1, DCTN2, BTRC, FAS, ADRB2, CYP21A2, RAB6A, XIAP, HP, GAPDH, CASP9, COL4A1, EPM2A, VMP1, ATP6V0A2, CYP1B1, FANCG, SENP3, DOLK, EIF2S3, MIF, XBP1, SAR1B, ANK3, REEP1, PLA2G6, PTGES3, GLRX2, CRP, WNT3A, GCDH, CHI3L1, PLP1, TMEM259, GSS, UPF1, BIRC2, UFM1, CDKN1B, ETFDH, PGR, TAFAZZIN, DNAJB1, CREBBP, PPP1CB, PSMD11, STEEP1, CD59, CDKN1A, MMP13, ENO1, GLP1R, HIKESHI, SEC63, SLC39A7, APLN, HSD11B1, KCNJ11, CUL3, TRIM25, NAMPT, TPT1, CACNA1S, FOXO3, NFKBIA, PSMD3, UCHL1, ZFHX3, ESRRG, HDAC2, CETP, HLA-C, G3BP1, SLC37A4, XRCC1, ANO10, MOV10, MAP3K3, TXNRD1, KCNQ1, GOSR1, TBC1D24, PCCB, NCOA3, CYP11A1, SEC23IP, TRPS1, CASP8, SNTA1, TFE3, FGFR2, PPP1R15A, TNNT2, MMP9, FHOD1, OGG1, SELE, CDK9, EEF2, CCL2, PTGS1, PRDX5, ZMPSTE24, TNFSF11, BAG6, MANF, EIF2B1, MARCHF6, DIABLO, TPP1, PPARGC1A, GPX7, HBA2, COPG2, PSMA7, SCAP, BAD, KCNE1, GRIN2B, DNAJB12, EP300, CHEK1, FAM20A, DAPK1, MYH9, GPX3, SREBF2, TFF1, PFKFB3, HLA-DRB1, PIK3R1, ATP1A3, DUSP1, HSP90AA1, RAD21, ALPL, TRAM1, GET4, MDM4, UBR4, CCDC47, SEPTIN9, CLN8, NUCLEOLIN, YWHAQ, CASP3, CNR1, RAB1A, ALG12, CALM3, CTSD, MAP3K7, UBXN4, FYN, PDHB, IGF2BP2, CKAP4, SEC24B, SCFD1, SHH, SCN2A, BCL2, BLM, PRKAA2, BRCA2, FGFR1, PIK3CA, COPZ1, BET1L, COMT, POLD1, ALDH1A1, EDEM2, ACTA1, COASY, MAP2K1, DDOST, SEC13, CASQ2, ACTN1, IGF2, ABL1, FKRP, CREB1, KEAP1, F8, TNFRSF1A, TAT, VDR, MX1, SLC6A3, DICER1, SHBG, YME1L1, PMM2, SDHB, TMED4, STAT1, VHL, IGFBP3, OLFM1, UCN, CYP3A4, SERPINH1, TFEB, MRE11, PGD, MBTPS2, SIRT1, PPP1R15B, DDIT3, IRS1, ALG6, PMAIP1, CXCL12, KDELR2, EMC3, EREG, SEC23B, STT3A, CHGA, GFAP, PSMA4, ADAM17, SDC1, TGFB2, GORASP2, CTC1, GJA1, CDKN2A, JAK2, RIPK1, SCN9A, HDAC9, PSMC4, PPIF, GNAS, EDN1, NCOA2, LPA, ALG13, PTPN11, ATF6B, EIF2B4, AREG, ABCC8, NGF, ACE, CDKN2B, PRNP, HLA-G, ADRB1, MEFV, FAM20C, CLCN7, CBS, ACTN4, LPCAT3, PRKAR1A, CHKA, ATR, CDK5RAP3, MYH6, TMEM165, P3H1, CDH1, SSR1, RRBP1, MCCC1, TXNDC12, H2AX, ERO1A, NR5A1, VPS13B, SOST, EGLN1, SCARB2, PLG, PEX19, CEBPZ, FASLG, NR2C2, TRIM32, UCN3, QKI, EIF2B5, LOX, TTR, P4HB, ACADVL, HSPA1B, CYBA, PEX3, HSPA2, SIRT6, CREB3L3, FGF1, SGK1, NDUFAF2, BBS4, BACE1, RAB1B, TXNDC5, NBN, MAP2K5, APEX1, HDAC6, CYP19A1, NOD1, GNAQ, LEP, ANXA5, PLA2G7, STK25, ZC3H12A, SNCA, KCNJ5, ABCC1, PRRT2, MAPKAPK2, KRT18, RNF13, KCNJ2, NR1H3, ADAR, SP1, CASP4, ATP2A3, SOCS3, SLC3A2, BMP4, FADD, USP15, KLF2, SLC12A2, ERMARD, VIM, SEC22B, TMPO, FUS, GPX8, MAPKAPK5, HMGB1, IL4, CD40, HBB, CANX, CEBPA, BBC3, GPX4, TANGO2, ALDH5A1, MAOB, GHRL, PINK1, ORAI1, RETREG1, AVP, PSMC6, UGT1A1, CTNNB1, MAPK7, RPA2, NPPA, WNT5A, IKBKB, APOA1, BCL2L11, PIGM, OGFOD1, PSMC5, SGPP1, DES, NOX4, TYR, DNAJB9, SIRT7, AQP11, RAD50, MSRB3, GSTM3, RAB8A, ERP44, MYD88, FAF2, SCARA3, HFE, MSRB2, KRT8, CSF1R, COL2A1, SST, RPS27A, NF1, PDLIM1, TMTC3, GPX1, SMAD2, NDUFS7, TEX264, PSMD2, RAB3GAP2, SHC1, RNF139, PSMA6, FANCD2, MTA1, EMC9, RUNX2, CLCN1, MYLK, MAPK8, GORASP1, PPIB, EIF2AK4, ERLIN1, VEGFA, XPO1, GRIA1, PDE5A, PNPLA2, MDH2, SREBF1, FLT4, SLC2A4, TMEM208, SMARCAL1, HSPH1, EIF2AK3, LMAN2, SLC1A2, TIGAR, HSP90AB1, PCNA, MYCN, STAT3, EIF2S1, SSR2, PIEZO1, HIF1A, DDC, LIN28B, ITPR1, RACK1, SELENOS, DSC2, TBC1D20, MAOA, PSMB5, ARFGAP1, GGT1, EMC7, UBA52, CDC73, ZFYVE1, TUBA1B, HDAC1, MGST1, FASN, APOB, OXTR, HTRA2, NPHS1, MYB, DNAJB11, HNRNPA1, HTR2A, MARCHF5, AAAS, TXNIP, CYGB, MMP1, LGALS3, UCP2, THBD, MB, GRIN2A, MEF2A, STOML2, DPM1, ATG7, TBK1, WNK1, POMT2, SQSTM1, PSMC1, GCH1, COMP, COG1, TUG1, TRPA1, ABCA3, COL4A3, GSK3A, CXCL8, NR3C1, BNIP1, SDHA, GALNT2, SOD3, IGF2BP1, UBC, CDK2, ATF1, TARDBP, AIFM1, RIGI, RPL11, GCLM, UGT1A6, NSF, PPM1D, NACA, TSC1, PPP2R1A, ALB, DERL1, GRB7, UBQLN2, HSF2, ATG16L1, ITPR3, ERCC2, HNRNPU, PTK2, MAN1B1, GNE, KRAS, PDPK1, TSPO, COL7A1, APOE, PRKCA, CLN3, UGGT1, CEP290, MAPK14, HERPUD1, FGF23, LTF, WNT1, EMC4, MCL1, DERL2, ALAD, NUCB2, PKD1, KLRK1, SNAI1, CTSK, MTHFR, ATL3, ALG1, HSPG2, RPL13, F3, PTEN, BRAF, CALM2, NFKB1, GJB2, SEC61A1, LIN28A, BMP1, BET1, TNFRSF11B, SLC1A5, NONO, TULP1, DHDDS, PIK3R2, XRCC6, ARF4, SEC16A, PRKRA, KCNN4, SCD, TMED10, HLA-B, HADHA, USP10, SLC7A11, THBS4, DHCR24, ACTR1A, CPT1A, ETS1, TUBB4B, KCNE2, FKBP5, PRRC2C, ACE2, MMP2, PGK1, USO1, GSTP1, FKBP4, CCDC88B, TMED9, ATP2A2, JPH2, ACADM, PRMT5, NOS3, EIF2S2, GAD2, SFN, TMCO1, DDX6, SCARB1, NOS1AP, SLC25A4, PEX5, TUBB2A, ETFB, MAP1LC3B, PLAT, PPIA, KCNH2, DSPP, GCLC, GSR, PIK3C2A, PDGFRB, HTR1A, MYH7, EGR1, NR4A1, PRKDC, SESN1, SEC16B, TMEM38B, OAT, MT-ND1, BAG1, PLK1, BGLAP, RUVBL2, JUP, LIMCH1, UBA1, MET, EMD, MSRA, DLD, CERT1, TRIP11, PSMA5, TUBB3, NRAS, BTK, UMOD, PRDX4, AHCYL1, DDB2, PSEN2, PRKCG, AGR2, GSTA1, PABPC1, OS9, SLC30A10, EIF2B2, TPM1, ERAP1, MAP2K4, DCTN1, HSPA1L, GOLGA2, FANCI, SCN3B, STIM2, TAOK2, IL6ST, CPT2, UBE2J1, HSPA1A, GRB2, DHX36, PGF, SYNPO2, LNPK, NOS1, BIK, LONP1, DNMT3A, EZH2, EIF2B3, GANAB, PSAP, USP19, TEX2, PRDX2, S100A13, TEK, TRIM21, CASP5, CD40LG, KMT2A, MCOLN1, YY1, LARP4, LMNB2, EMC8, WWOX, EPHX1, SMARCA4, BTD, ATG5, TP53INP1, NOTCH1, PRMT1, PLEC, HNRNPK, AGTR1, RNF183, BDNF, PDIA2, USE1, IKBKE, OCLN, COPG1, GATA1, CIRBP, MCCC2, SEC22C, MAPK8IP3, DNM1L, MAPK3, P2RX7, ATF3, IL18, RPA1, GDF15, TAOK3, PXN, SLC1A3, TBX5, ATP1A1, PKP2, SUMF1, PRKD1, CUL1, CDKN3, EMC10, ISCU, CAD, PRKAR2A, VRK2, NCOR1, NUP155, MCFD2, CAPN2, SRP72, CRTAP, LMNA, ETFA, SEC22A, ICAM1, VAPB, RPE65, HAX1, TF, DPM3, PLK3, GSK3B, RPA3, PDIA5

Column: peerj-14-21903-s001.xlsx-Supplementary_Table_S2-Supplementary_Table_S2_The_Differential_expression_Genes_DEGs_236
Genes (190): HPDL, IL17B, ELOVL7, ACVR1C, NNMT, TBXAS1, PTPRF, AZGP1, GZMH, OXCT1, ORC1, SNX10, TAC3, NOTUM, LGR5, SORBS2, SCN2A, RLN1, C1orf105, MAL2, CIDEA, PRR32, ADIPOQ, SLC7A13, PPEF1, FGF10, PNPLA3, BHLHA15, KRTAP4-1, CCDC172, IRX1, ARL9, KLB, CDO1, RBP4, GREM1, GRIA1, C1QA, SUCNR1, MRC1, ZNF117, SIGLEC16, C1QC, IL32, DHRS9, CALML6, IL26, COL21A1, PCK1, CDKL2, MGP, SFRP2, BANK1, SPECC1, CD226, CABP5, GRK7, SLC38A1, H3C6, HTRA4, EFCAB7, CD1C, NEFL, FST, VSNL1, FAM107B, GABRR3, TMED7, ADGRG4, ITGA4, BMAL2, OLIG1, MROH6, PCOLCE2, THRSP, CD163, GADD45G, IL7, CFAP61, SOX3, TNFSF11, SMIM32, NRCAM, SST, OSBPL3, SEMA3E, LRP1B, NPY, MSH4, TTC16, SLC16A3, SPMIP1, MASP1, EVPL, BPIFA1, C5orf47, NPNT, KLRC1, GLYAT, TLCD3B, RGL3, NHLH2, HCN1, LRRC52, GRIA2, SAXO1, B3GALT5, FGFBP1, LGALS12, MT1HL1, PNMA8A, NPTX1, CTNNA2, EFEMP1, RFX6, C1QB, JCHAIN, LIPG, NUP210L, KCTD16, IFNA21, ACSM3, SLC16A6, MARCO, TSLP, STAP1, CDKN2B, CAPN8, ZIC2, BEX2, SRCIN1, DNER, CUX2, LBP, TMEM176A, CES4A, PALM2AKAP2, SVOP, TRIM51, PEX5L, RRH, ACTC1, FIGLA, GPR34, ISL1, POLQ, MRAP, SFRP1, EPB41L4B, RELN, LOXL4, OPCML, TAF7L, APELA, MARVELD2, KRTAP19-1, CIDEC, AHRR, CD8B, PCDHGA4, MYOCD, SLC26A3, C2, TNFRSF17, CES1, VTCN1, SPMIP10, VWA3B, LCN8, CMA1, PRODH, VAV1, CCL13, SLC39A2, TOGARAM2, SAA4, CCNJL, PLIN1, IGFN1, FAM216B, TEX29, CLIC6, ADH1B, BTC, PRG4, LHFPL1, CCL8, PHEX, KRT33A, FCER1A
